Paper: PMC12077025
Source: Rummagene, which extracts columns of genes from supplementary tables. Genes are given as human symbols even where the study used another organism, and not in the table's order.

Column: 40364_2025_Article_786.nxml-Table_1-Official_Symbol
Genes (6): AFDN, ELL, MLLT1, MLLT10, MLLT11, MLLT3
